Paper: PMC11866848
Gene lists read by software from the paper's tables and supplementary files (Rummagene). Names were converted to human gene symbols, whatever the organism studied; row order is not kept.

Column: 40364_2025_Article_748.nxml-Table_2-Target
Genes (9): BTLA CD27 CD274 CD47 CTLA4 TIGIT TNFRSF18 TNFRSF4 VSIR
